Paper: PMC2718690
Source: Rummagene, which extracts columns of genes from supplementary tables. Genes are given as human symbols even where the study used another organism, and not in the table's order.

Column: v1.xml-Table_1-Gene_Symbol
Genes (6): CALML5, HBB, IFI6, MARK2, EPS8L3, CA1

Column: v1.xml-Table_2-Gene_Symbol
Genes (7): GRB2, PRDX5, ALDOA, CD40, PPIA, ARHGDIB, PSMB9
